Gene lists read by software from the paper's tables and supplementary files (Rummagene). Names were converted to human gene symbols, whatever the organism studied; row order is not kept.

Genes (71): ABCC8, ABLIM3, ABO, ACOX1, ADAMTS7, AGT, ANGPTL4, ANKLE1, APOE, APOH, ARHGEF26, B9D2, CALCOCO2, CARF, CCDC92, CD300LF, CDKN2A, CHTOP, CWF19L2, CYP20A1, DHX58, DMAC2, FAM177B, FBF1, GDPD5, GGCX, GIP, HGFAC, HSPB9, JCAD, KCNJ13, KLKB1, LIPA, LIPG, LOX, LPA, LPL, MIA3, MLH3, MMP19, MTAP, MTF1, MYBPHL, NEK9, OR2J2, OVCH2, PCSK9, PDLIM5, PKD1L3, PLCB3, PLCH2, PLEKHM2, PRDM16, PRSS53, SH2B3, SKIC2, SLC22A1, SLCO1B1, SLMAP, SMG6, SVEP1, TAS2R16, TEX15, TMEM116, TNS1, TNXB, TRIM65, UNC13D, WDR12, ZC2HC1C, ZC3HC1
Column: 41598_2021_95637_MOESM1_ESM.xlsx-III_GWAS_screened_SNVs-Unnamed_14
Caption: we observed some evidence of inflation in p values (λ GC = 1.29, Supplement **1 FI**)  Supplementary Dataset 1

Genes (48): ABCC8, ABCG8, ABO, ACOX1, ADAMTS7, AGT, ANGPTL4, ANKLE1, ARHGAP25, ARHGEF26, ARVCF, BDNF, CALCOCO2, CD300LF, CELSR2, CWF19L2, CYP20A1, CYP4V2, DHX58, DMAC2, FAM177B, FBF1, HGFAC, HNF1A, JCAD, KCNJ11, LIPA, LIPG, LPA, LPL, LRRFIP1, MIA3, MOB3C, MYBPHL, NEK9, PCSK9, PDLIM5, PLCB3, PRDM16, QSER1, RAB37, SLCO1B1, SMG6, TFPI, TNS1, UBR2, UNC13D, ZC3HC1
Column: 41598_2021_95637_MOESM1_ESM.xlsx-VII_Top_VEGAS2_genes-Unnamed_7
Caption: we observed some evidence of inflation in p values (λ GC = 1.29, Supplement **1 FI**)  Supplementary Dataset 1

Genes (16): ARHGEF26, CD300LF, CELSR2, DHX58, FAM177B, HNF1A, LIPG, LPA, LPL, MYBPHL, PCSK9, QSER1, RAB37, SMG6, TNS1, ZC3HC1
Column: 41598_2021_Article_95637.nxml--Name
Caption: We identified many significant (p ≤ **3**)  Top 17 enriched genes identified in both GBA methods across CARDIoGRAM (CGEX) and Pan UK Biobank (PUBB)FAM177BPCSK9LPLARHGEF26KIAA1462/JCADZC3HC1LPADHX58LIPGMYBPHLCELSR2TNS1SMG6HNF1ACD300LFRAB37QSER1

Genes (80): ADAMTS7, AGT, ANGPTL4, ANKRD18B, APOE, ARHGEF26, BCAM, BLTP3A, C1S, C6orf47, CARF, CCDC90B, CD300LF, CDHR4, CDKN2A, CDSN, CELSR2, CEP250, CLTCL1, DCLRE1B, DHX58, DPYD, EHBP1L1, EML1, FAM177B, FGD6, FN1, FNDC1, GCKR, GGCX, GOLGA1, GPRC5B, GPSM1, HENMT1, HHIPL1, HLA-B, HNF1A, HSPA1L, IGHMBP2, IL6R, INHBC, IRF2BP2, ITSN1, JCAD, KIAA1586, LAMB2, LIPA, LPA, LPL, MCCD1, MICB, MRPL9, MTMR11, MUC22, MYBPHL, MYO9B, PCSK9, PLG, POU5F1, PPT2, PRRC2A, PTPN22, RBFA, RGL3, SCAI, SH2B3, SLC22A1, SLC35G2, SMG6, TMEM106B, TNS1, TNXB, TRIM5, TSBP1, UNC5C, USP42, WDR12, WIPI1, ZBTB42, ZC3HC1
Column: 41598_2021_95637_MOESM2_ESM.xlsx-II_GWAS_Screened_SNVs-Unnamed_12
Caption: even when restricting to rare variants (λ GC = 1.09, MAF ≤ 5%, Supplement **2 FI**)  Supplementary Dataset 2

Genes (60): ABCG8, ADAMTS7, AGT, ANGPTL4, ANKRD18B, APOE, ARHGEF26, BCAM, BLTP3A, C5, CD300LF, CELSR2, COL7A1, DHX58, DPYD, EHBP1L1, EML1, FAM177B, FGD6, FN1, HLA-B, HLA-DQA1, HLA-DRB1, HNF1A, HSPA1L, IRF2BP2, JCAD, KCNK18, KDF1, LAMB2, LIPA, LIPG, LPA, LPL, MICB, MMS19, MRPL9, MST1, MST1R, MTMR11, MYBPHL, NDUFAF1, NLRP11, OR5B17, OR5B3, PCSK9, PLAUR, QSER1, RAB37, RGL3, SH2B3, SMG6, TMEM106B, TNS1, TRIM5, TTLL6, UNC5C, ZC3HC1, ZFP36L2, ZNF467
Column: 41598_2021_95637_MOESM2_ESM.xlsx-IV_Top_VEGAS2_GBA_genes-Unnamed_7
Caption: even when restricting to rare variants (λ GC = 1.09, MAF ≤ 5%, Supplement **2 FI**)  Supplementary Dataset 2

Genes (12): ABCC8, CD300LF, FAM177B, KCNJ11, LRRFIP1, MOB3C, MST1R, MYBPHL, PLCB3, QSER1, SLCO1B1, UBR2
Column: 41598_2021_95637_MOESM2_ESM.xlsx-VIII_LD_Table-Unnamed_11; 41598_2021_95637_MOESM2_ESM.xlsx-VIII_LD_Table-Unnamed_32
Caption: even when restricting to rare variants (λ GC = 1.09, MAF ≤ 5%, Supplement **2 FI**)  Supplementary Dataset 2

Paper: PMC8361107
